Paper: PMC8446310
Gene lists read by software from the paper's tables and supplementary files (Rummagene). Names were converted to human gene symbols, whatever the organism studied; row order is not kept.

Column: NIHMS1719705-supplement-Supplementary_Information.pdf-2-HKDC1
Caption: guide RNAs (gRNAs) to recruit catalytically inactive or “dead” Streptococcus pyogenes Cas9 (dCas9)-based aTFs7–14 (**Supplementary Note**)
Genes (6): DHRS9 ITGB4 OTOF PLEKHG4B SERPINA3 TRIM63

Column: NIHMS1719705-supplement-Supplementary_Information.pdf-2-SGCATCHH
Caption: guide RNAs (gRNAs) to recruit catalytically inactive or “dead” Streptococcus pyogenes Cas9 (dCas9)-based aTFs7–14 (**Supplementary Note**)
Genes (104): ACSL5 AFAP1L2 ANGPTL2 ANKRD30B ANXA9 ARHGEF37 CALY CAMSAP3 CLSTN2 CMKLR1 COL6A1 COL9A3 CORO1A CPNE5 CSF2 CXCL14 CYP11A1 CYP4F11 DAAM2 DCC DENND3 DHRS9 DMPK DYSF EDN2 ENTPD2 FRY FXYD6 GHRHR GP6 GPR55 GPR65 HES7 HKDC1 IGFN1 IL21R INPP5J ITGA11 ITGB4 ITPR2 KCNA5 KCND1 KCND3 KCNF1 KCNH6 KISS1 KRT6B KRT7 KRT86 LAPTM5 LCN2 LDB2 LOXL4 LPAR5 LRRC15 MAP3K7CL MLC1 MMP15 MMP9 MOB3C MPZL3 OLFML3 OSCAR OTOF PAMR1 PDE1B PDZD7 PHACTR3 PIK3C2B POTEC PPP1R1B PTN RASGEF1C RASSF4 S100A4 SCNN1A SLC16A5 SLC47A1 SLC5A1 SLC6A19 SLCO2B1 SMOC1 SPNS2 SPOCK1 SPTBN5 TAL1 TGFB3 THBS3 THNSL2 TLR1 TMEM169 TMEM40 TNFRSF11B TRAF1 TRIM63 TSPAN10 TTN UNC5CL VASH2 VAV1 WDR91 WNT5A ZDHHC22 ZNF385A

Column: NIHMS1719705-supplement-Supplementary_Tables_1_-_8.xlsx-Supplementary_Table_1-Unnamed_1
Caption: exception of CD69, which is moderately expressed in K562 cells, and therefore not tested (**Supplementary Table 1**)
Genes (9): APOA4 APOC3 CD69 HBB HBE1 HBG1 HBG2 IL2RA MYOD1

Column: NIHMS1719705-supplement-Supplementary_Tables_1_-_8.xlsx-Supplementary_Table_5-Unnamed_1
Caption: exception of CD69, which is moderately expressed in K562 cells, and therefore not tested (**Supplementary Table 1**)
Genes (7): ANKRD16 CLEC2D FBH1 IL15RA PFKFB3 RBM17 SERGEF

Column: NIHMS1719705-supplement-Supplementary_Tables_1_-_8.xlsx-Supplementary_Table_7-Unnamed_2
Caption: exception of CD69, which is moderately expressed in K562 cells, and therefore not tested (**Supplementary Table 1**)
Genes (115): ACSL5 AFAP1L2 ANKRD30B ANXA9 APOBR AQP1 ARHGEF37 BATF2 CACNA1I CALY CAMSAP3 CD69 CEACAM6 CLSTN2 CMKLR1 COL6A1 COL9A3 CORO1A CPNE5 CSF2 CXCR3 CYP11A1 CYP4F11 DCC DENND3 DHRS9 DMPK DYSF EDN2 EMILIN1 ENPEP ENTPD2 FAIM2 FAT2 FRY FXYD6 GHRHR GPR55 HKDC1 HMCN2 IGFN1 IL21R INPP5J ITGA11 ITGB4 ITPR2 KCNA5 KCND1 KCND3 KCNH6 KRT6B KRT7 LAPTM5 LCN2 LDB2 LILRB4 LOXL4 LPAR5 LRRC15 MLC1 MMP15 MMP9 MOB3C MPZL3 MYOD1 NACAD OSCAR OTOF P2RY6 PAMR1 PDE1B PDZD7 PHACTR3 PLXNA4 POTEC PPP1R1B PVALB RASGEF1C RASSF4 S100A4 SAA1 SBSN SCNN1A SGCA SLC16A4 SLC16A5 SLC38A3 SLC47A1 SLC5A1 SLC6A19 SLCO2B1 SMOC1 SPNS2 SPOCK1 SPTBN5 SSTR3 TAL1 TCHH TGFB3 THBS3 THNSL2 TM4SF5 TMEM40 TNFRSF11B TRAF1 TRIM63 TTN UNC5CL VASH2 VAV1 VTCN1 WDR91 WNT5A ZDHHC22 ZNF385A
